Paper: PMC12918020
Gene lists read by software from the paper's tables and supplementary files (Rummagene). Names were converted to human gene symbols, whatever the organism studied; row order is not kept.

Column: 40246_2026_915_MOESM2_ESM.xlsx-VUS-Unnamed_57
Genes (16): CHEK2, MLH1, MSH2, MSH6, MUTYH, NBN, PALB2, PIK3CA, PMS2, PTEN, RAD50, RAD51C, RAD51D, STK11, TP53, XRCC2
